Paper: PMC12589000
Gene lists read by software from the paper's tables and supplementary files (Rummagene). Names were converted to human gene symbols, whatever the organism studied; row order is not kept.

Column: Table1.docx-1-protein_name
Genes (6): CTHRC1, FSTL3, NOX4, BGN, THBS2, TNNT1
